Paper: PMC6939312
Source: Rummagene, which extracts columns of genes from supplementary tables. Genes are given as human symbols even where the study used another organism, and not in the table's order.

Column: NIHMS1061152-supplement-Supplementary_Data_1.xlsx-group1_cluster-protein_name
Caption: >15%; Group 3, those with scores ≤15% and >30%; and Group 4, the remainder (**Supplemental Data 1**)
Genes (509): UBE2Q2, TULP1, EFCAB3, SSB, HMGB1, DCAF12L1, SUPT16H, UNC93B1, SMIM13, SWI5, DDX10, H2BC3, GRWD1, THAP12, TUBB, GSC2, EEF1B2, SYCP3, DCAF12L2, EIF2B5, EIF5B, MKNK1, EHD2, SEMA3D, SPIN4, TIMELESS, CXCL9, ANP32E, WDR3, FAM9A, KCNJ14, H2BC21, ATG3, TNFSF12, UTP3, UTP23, NEUROD1, PTAR1, DDX39A, GLIPR1L2, FMR1NB, ZNHIT1, DENR, VCX3B, IGSF3, MCHR1, CDC14B, GTF3C5, SPOCK2, CTNNBL1, VPS41, TOP2B, PIP4K2B, HOXB8, DNAH10, PCP4L1, C11orf58, LONP1, AATF, ZNF689, REEP4, ITGAE, BCCIP, ZBTB12, NEUROD2, COPS2, DCUN1D4, NKAPL, NEUROD4, ABCA10, FAM234B, THOC5, EIF2S2, PAF1, RTL5, UTP18, ZBTB47, CFDP1, CEBPZ, INHA, KCNA10, H2BW2, TUBB8, NSMAF, PDGFRA, CSTF3, PCGF5, OMD, PTMS, CASQ1, NANOS1, DCAF16, PLCD3, AVPI1, CHD4, H2BC17, GPR161, PTMA, DRC11, CTR9, H2BC5, SSR1, FRA10AC1, RANGAP1, NEIL1, DPF2, NLRP6, VSIG10, ATP2B4, GPIHBP1, ATL2, ENGASE, BMS1, EIF1AD, URB1, DDX56, BTF3L4, SPARC, USP7, PUS7, CRISPLD2, POLR1F, FKBP8, MMP19, MLEC, AK9, PRELP, VRK1, SPDYE4, RBM19, PNOC, CCDC159, TRH, SPOCK1, TMEM72, ADRA2B, ARMCX6, ERCC6, ZNG1F, MTRES1, PTGES3, RXYLT1, WDR43, WDR74, BMP4, PNMA3, IFT46, ZNF428, FOXD4L5, PPP4R3B, NOP56, ARSI, RPS8, LRRC23, ERICH6, RAD54L, GTSF1L, CCER1, MPND, PARP8, TLDC2, WDR75, ANKRD45, PPP1R1B, RBM28, ISY1, KPNA1, TNPO2, POLR3G, SLC24A3, CNPY3, POPDC1, PRMT6, POLR3GL, TRPM2, CPZ, MAK16, VHL, NACA, VMA22, ASCC1, TTI1, KLHL40, MFAP1, FBXW7, IPO9, GTF2A1, NPM1, UCMA, TMEM134, GCNA, NOAZFP, GTF3C3, SREK1IP1, ATP1A4, RRAGD, PROCA1, PIAS4, EIF3C, ARHGDIA, DBT, ZCCHC4, SPOCK3, ZNG1B, FOXR1, HS3ST3A1, HSP90AB1, LYAR, POLR3C, ZNG1E, RPS15, CLSTN1, CCDC82, H2BC14, EFTUD2, C19orf38, NGDN, TNPO1, UTP25, HVCN1, CCDC28B, SNX21, TMEM151B, CFAP65, SUMO4, TMEM190, XPC, PNMA2, SPANXN2, TMEM237, PRG2, ERICH2, HRC, CGGBP1, DCAF8L1, IPO11, DCAF8L2, TTF1, TUBB3, RWDD1, RPP38, CLK4, ZNF451, FAM133A, MAP2K2, AIDA, HEATR3, IFT38, VCX, LNPEP, PRM2, ZCCHC17, GTPBP6, ANP32A, ATAD2, RPL13, UBTF, PES1, TSR2, PIP4K2A, SIRT7, P3H4, H2BC18, RRP8, KCNA4, HMGA2, NKAPD1, NKX6-2, TFR2, NELFCD, H2BC15, GTF2F1, NAA15, METAP2, PARN, VMA12, ANP32B, DRICH1, POLR2F, SENP3, TRIM54, RRAGC, HMGCS1, MTERF4, RRP12, RSPO2, C4B, STX2, H2BC12, PGBDF, NLRP13, ING5, ABCC8, UTP20, VCX3A, SPDYE3, FBXO3, C1orf210, GALNT15, SCOC, CAND2, TMX1, DCAF11, ZCRB1, TMX4, CDC45, C4A, OC90, DENND6A, VAMP4, CDC34, TUBB6, CHMP3, TUBB4B, ANAPC4, CNGA4, SFMBT2, PPP1R11, RNGTT, NUCKS1, ITGB1BP2, TRIM41, UBE2R2, RCAN1, SKAP1, PICK1, FGF18, NEUROD6, TMC1, VCX2, ANAPC15, ZNG1A, IBSP, PDE7B, APLP2, NUCLEOLIN, PTDSS1, ATP1B4, CAPNS2, ATR, DKC1, PLA2G4A, PLCD4, CASQ2, BRIX1, EIF3CL, MS4A1, NOP58, KPNA3, DNAJA1, PCGF6, HOXA7, TSPYL2, IPO8, ERICH1, NXPH3, CFAP144, EIF2S1, H2BC12L, TNP1, TRIM26, PDE6H, ZRANB2, H2BC9, PPM1G, SPRYD3, SEC63, PLCD1, CHIC1, PPME1, NAP1L2, POMGNT1, RBM8A, FOXD1, AK7, RNF123, CTNNA2, ECSIT, SFMBT1, C1orf115, FERMT2, CREBRF, HSP90B1, PRPF38A, INTS3, DNAI3, TMIE, USB1, FAM9B, ARHGDIB, CENPB, FBXW9, TRIM44, SPANXD, CAND1, DESI2, TYW3, SPANXB1, DBR1, NAP1L1, NRDC, C3orf49, CLSTN2, RPP25L, PATL2, NOL9, ILF2, H2BW1, JMJD6, SUPT6H, GGT6, ARL6IP6, CLEC17A, BRMS1, MAGEH1, GTPBP2, NAP1L5, KDM1B, FBXL5, DDX55, PA2G4, KCNV2, FAM133B, TWIST2, ZNF622, H2BC13, TXK, GAL3ST3, RRP9, PDCL3, DDX18, PPAN, MED17, SPANXA2, ZNF256, AAMP, MAF1, IL21, ENOX2, LAYN, XRCC6, DNAJB7, DNTTIP1, CNPY4, TMEM87A, WDR55, DRAP1, H2BC11, RGS22, INHBA, PWP2, TMEM183A, ING4, NPM2, SUMO2, RRN3, CDCA7, FAM177A1, PRMT3, POP7, RMDN2, WDR53, TRIM52, NBPF19, TOMM22, ZFTA, NOLC1, NOC2L, STEEP1, BARX2, MKNK2, RAB3GAP2, CD2BP2, CBX3, ZBTB7C, PHF6, RNF34, TUBB8B, RPL35, MCM2, SLX1A, IPO7, C8orf74, DEK, MRPL34, AREL1, FERD3L, DKK4, PRDM5, SET, APLN, POLE, P4HB, NCKAP1L, CTCF, TPRG1, POLE3, FOXD4L4, SMCO2, ARIH2, MSH5, DCAF8, TTLL3, ARIH1, AEBP2, PDIA4, SETSIP, NPM3, DPY19L2

Column: NIHMS1061152-supplement-Supplementary_Data_1.xlsx-group2_cluster-protein_name
Caption: >15%; Group 3, those with scores ≤15% and >30%; and Group 4, the remainder (**Supplemental Data 1**)
Genes (1032): SRSF4, MPHOSPH10, UBE2T, ASPH, PHF14, ANAPC2, NKX3-2, DUS1L, PRKAG3, SSPN, CANX, SNURF, MATCAP2, SOST, NACC2, JAKMIP2, ZNF524, BIRC3, MCM3, FOXI2, CDKN1A, TAF1, MYT1L, NUB1, RPL18, STK26, SCN8A, CLK2, GPATCH4, SUMO1, RBM39, MAGEA9B, FTSJ3, SKIDA1, NPIPB6, TRANK1, DCPS, PDE4C, FOXD4L6, FAM241A, INTU, SPDYE5, SCAI, RRAS, INAFM1, PCSK1N, SGTB, SLC17A7, NISCH, NCBP3, RPL39, RSRC1, ING1, NPHP1, ELP1, IGSF8, RAD21, SH3BGR, CAPG, EIF2AK2, DCP2, SRSF3, NOP16, FAU, KPNA5, CCNO, ERCC3, MACROH2A1, PWP1, ORC6, RNF167, DHX34, TRUB1, TMEM198, CFAP44, BMP3, LIG1, RPF1, NEK11, PKDREJ, ESF1, ECD, PHF8, YTHDC1, CCDC106, CDCA8, ZNF639, MEA1, SPNS1, EXD2, KRT80, FEZ1, ECM2, SLC28A3, GPR150, PDE6G, NCAPG, RCN2, PPIE, LARP7, PIEZO1, SPIN2B, NXF1, LBH, EBNA1BP2, STK3, PDILT, SYNDIG1L, PAK1IP1, EME2, SV2C, SMARCAD1, GAGE12H, KNOP1, ZNHIT2, SCN11A, PCP4, CHMP4B, MRPL52, TRMT10A, LAT2, RSPH1, UCN3, FGFR2, RCCD1, H1-0, DDA1, POLD1, CACNA1D, FAM229B, STOML1, PODN, FAM153A, DCLK1, SP100, GSTCD, BYSL, ERBB3, POMT2, BRPF3, TARS3, RAD51AP1, DNAI7, KLHL5, FBXO10, NIFK, DDX50, SLC4A8, LRRTM3, THAP1, UBE2Q1, RBBP5, ERCC4, NR1H2, SPATA13, YIPF3, SRRM1, NPIPB8, PPP1R14A, SANBR, TRABD2A, NDUFB11, C10orf120, CTNNA1, SKAP2, PRSS35, BRWD1, CCDC59, ZMAT2, WDR87, RPF2, TFDP3, ASTN2, IFT140, UFL1, VCF2, KIF3A, OGFOD1, H1-2, ARHGAP5, LHX6, RBM34, HOMEZ, WDHD1, TNFAIP2, CAMK2N1, SNCA, AKAP8L, SRSF5, STAC3, ZNF24, ASGR2, SV2B, LAS1L, YBX1, ZNF513, VPS4A, ZCWPW2, ZNF771, RYR1, HNRNPUL2, TNFSF13, TNNT2, EXTL3, DDRGK1, ANO8, VPS50, NRBP2, FAM43B, PAXBP1, ZFP91, RPL26L1, TERF2IP, ZNF479, CCDC117, PCSK7, CD19, RPL37, DNAJA3, GTF3A, HIRIP3, PRKAR2A, AP3B2, NMT2, TUBB2A, EXOSC6, DDX24, TUBB2B, RTF1, SLF1, CCDC3, TYK2, INA, PHF10, TAF1D, SLC4A3, STK4, ST6GAL2, SNX33, ATP2B3, KCNN1, STAG1, SLC12A8, KPNA6, DENND2C, MAP3K5, MCF2, GPC1, DCDC2, PKHD1, APTX, SURF2, ZBTB35, TAF11, EMX1, RNF103, CHMP4A, SLC22A8, CDRT15, C12orf43, DYSF, KISS1R, LTB, CMSS1, DRD4, CFAP74, IFNAR1, LRRC26, ZNF354C, IYD, CCDC12, RAB12, STAG3, GNL2, GLP2R, SV2A, DHX37, ABT1, CHCHD4, UBA7, EID1, TMCO5A, BRPF1, HMGA1, PHKB, PDCD4, TUT7, RIMS4, DISP3, BRWD3, TOE1, TSR1, CCDC71L, REEP3, H1-4, SSX1, UNC13D, RRP1B, OPN4, FAM107B, USP5, NGF, CUL9, PRMT8, EFHD2, PNO1, MBTD1, INO80, CIAPIN1, ING2, RILPL2, ZNF22, CUL7, NHLH2, LRRIQ4, IRF6, R3HCC1, TMEM238, OGFR, AQR, CILP, RNF4, GAGE1, BRD2, SRRM3, URI1, KAT6A, TEX10, TMEM31, IL17RA, SNRPA1, HS6ST3, PPM1H, LUC7L2, CD276, NGEF, BEST4, TOR4A, RETREG2, BRMS1L, GPATCH2, WDTC1, CALM2, GOPC, IFNAR2, ATF3, SART3, RNPC3, ATP8B1, IL17RE, RASA1, CLSPN, DNAJB6, RBM11, CHD1, STRIP2, SNRNP200, PRKAR1A, SULF2, OTOF, REXO4, KRCC1, MSANTD4, TAF1L, RPL24, NPIPB9, MAPK8IP2, SLC16A8, SERPINA10, GON7, LRRC47, TAF7L, SARNP, DSG3, PLA2G4E, PPP2R5E, H1-1, H1-3, GAGE13, UNC13A, TMEM38A, FOXN2, GDF7, GYS2, GDAP2, KAT6B, ADIPOR2, MSC, SKP2, EPYC, WDR4, RPRD1B, BABAM1, NACA2, SNX10, SNRNP27, SDC4, L1TD1, VIRMA, HDGFL1, PRKCSH, RSF1, THEMIS2, CHRDL2, HMGB2, GDF2, GTF2E2, RPL26, TNNT3, CACTIN, PPP1R3E, DDX47, SMARCD3, OTX2, SSRP1, SASH3, TWIST1, ZC3H8, DDX41, PENK, KLHDC4, SBK2, LGALS9B, C1QBP, HSP90AA1, WDR70, FBXO9, NKAP, FAM178B, ZBTB11, TAF7, PGBD3, CACNA1F, GTPBP4, SRP14, WASHC2C, NEMF, KDM4B, AP3D1, SUPT5H, PPP1R14D, C11orf98, RGS7, EVA1B, MSANTD3, GYS1, HMX1, SRP72, CERS4, TTC7A, THSD7A, ACOT7, UBE3A, RPL28, YIPF2, ZBTB7B, GIPC1, B4GALNT3, SNAPC5, ZNHIT3, KCNIP2, DNAH6, MTX3, THBS3, ITPR3, BAZ1B, MAPRE1, PSEN2, NVL, E2F6, PTHLH, MRRF, CRY2, P3H3, NKX6-3, PADI4, AK6, MORF4L2, TMEM229A, MAGEB10, GNAS, EARS2, PNMA8A, TRAM1L1, TONSL, PINX1, GAGE12G, RGL2, THOC1, MDM4, CCDC47, AMBP, PRM3, GPATCH3, SCN2A, REEP2, ATCAY, RPS25, LYSMD4, NEU2, RFXAP, DNAJC3, MRE11, LDB2, WDFY3, ABCF1, AGBL1, SMARCA2, FAM174A, ABHD8, GIMAP1, DEDD2, GAGE10, MYBBP1A, YIF1B, CCNDBP1, RPL3, MACROD2, RIOX1, DPP6, KCNE4, VAT1L, ARMC10, SF3A3, FAN1, KCNT2, NBPF26, FBXO2, NAGS, FLCN, DDX21, RNF113B, LRRC10B, NEUROG2, ATAD2B, PPM1E, PDS5B, H1-6, SRSF11, CHADL, MPP7, CPSF2, NPIPB7, NSD2, GTF2H1, CSRNP3, PDAP1, DDX49, U2AF1L4, ZFX, SOX12, JDP2, SPIN2A, POGK, GTF3C2, STRA6, VAMP1, LMF1, PDE1B, ARFGAP3, SMARCA4, HNRNPCL2, RRP1, RIC8B, GAGE2E, FAM43A, DMP1, SLBP, IER3, BEND5, PARD6B, C3orf70, HDGF, PPM1N, EIF3J, UBA5, FOXD4L1, AHI1, SPP1, LGSN, NMD3, DHTKD1, AGTPBP1, COPA, DDX51, ZNF512, CHD3, GNL1, U2AF1, CLIP3, SHPRH, RTBDN, IRF4, ZNF189, GTF3C1, ZHX1, CHEK2, NBPF12, NCAPH, SLC3A1, FRMD8, TCF25, TMPRSS12, LLPH, EIF2AK1, HMGB3, EAPP, FRYL, WRN, HS1BP3, DDX46, NEK3, ZBED6, CCDC27, SMO, RBFA, ZNF367, NOP2, SLC23A3, HAP1, ERICH6B, SPRN, KDM2A, MIER3, MPZL1, PELI2, SRPK1, KRABD2, SDAD1, C19orf53, RPS6KA6, EIF5, TRAT1, AEBP1, CC2D2A, HNRNPCL1, GNL3, EED, SRSF2, LMNB1, CHMP4C, CHRM1, PRAP1, RPS6, SPDYE2B, IRGC, XAGE5, PLEKHF1, PPP4R3A, PDE3B, RIOK3, NOM1, PELP1, OSM, ERCC6, SNX1, PDCD11, IER2, ADARB2, SNRPD1, PPP1R8, RASL11A, SLC7A6OS, CCDC136, NRGN, PRKAR1B, CBX1, CLDN23, STAG2, MCM6, GCFC2, FBXL6, NKX1-2, ANKRD49, CTNNA3, ZC3H7A, TUBB4A, RND3, KLRC2, TADA1, TMEM169, SPRED2, ZNF526, LRRC74B, RPL39L, HCFC1R1, ZNF486, H1-5, BSX, PGBD2, SRSF8, COCH, HEY2, GAGE12E, HHIPL2, GPATCH2L, PIEZO2, RASSF10, SOX11, FSD2, PLIN1, ZNF878, RCAN3, PRKAR2B, NOL3, PPP1R2, PEG10, FECH, ASCC2, CENPA, LSG1, CDCA7L, USH1C, UBE2H, SRPK2, CCDC63, OSTN, CAVIN3, SPANXN1, IFRD1, VPS8, NPIPB15, EXOSC9, PAIP2, RNF139, ARSJ, PABPN1, SPDYE2, MBD3, LIN9, ADAMTS8, SPACA1, KMT5C, RPS19BP1, SYT2, NOL7, BACC1, CFTR, ARID4B, EMB, ISX, NKX2-2, JAZF1, CCDC125, PRPF31, CHMP5, SPANXC, SPDYE6, ANKRD54, CLASRP, NKX2-3, DPF3, LUC7L, XAB2, C5orf15, PIK3C3, TRMT5, VPS72, BAZ1A, ATRX, RSPH4A, ZFP42, FANCE, RPL23A, MYNN, MYOF, NOC3L, EIF4A3, MCRS1, ZNF593, MYT1, FOXD4L3, FANCM, KDM4A, NECTIN1, POLR1A, HYLS1, IFRD2, GAGE2A, PARVB, GJC2, TMEM63B, DCAF1, NCAPD2, TCF21, MAGEC2, PPP1R7, DIABLO, GTF3C6, DENND3, SPANXN3, RSRC2, ZNFX1, NUGGC, CALM3, NEFL, TNNI3, GALNT8, POMZP3, FANCD2, SRBD1, CHD2, DDX54, CDKAL1, THBS4, MNX1, MSH6, ANKRD62, PPP1R15A, SUN5, L3MBTL2, TMOD3, HDAC1, NBPF15, GOLPH3L, BTK, DNAJC1, PRP4K, DNAAF6, GAGE12F, CLGN, CRBN, BTAF1, DMRT2, ZSWIM4, JUP, SGMS2, RAB23, NUP188, DAXX, DDB2, HORMAD1, ZNF316, COPS7A, HP1BP3, DOCK2, ALKBH5, ADAMTS1, POLA1, LMNB2, SUN2, CCNP, RPS24, TCEAL1, ANAPC7, MRPL15, STX3, RP9, PPP1R1C, RAD54B, DDX27, UHRF1, HNRNPC, PDGFRL, EHMT2, IWS1, SRSF6, POU1F1, SMG5, STX1A, CALML5, RPL3L, RNASEH1, CLNS1A, KIF20A, VPS4B, ZCCHC10, SLC36A1, SLC24A2, WEE1, CDK16, SYTL4, HOXA13, PARP1, APOL6, IQCH, CHMP2A, ORAI1, CENPU, KIFBP, PAGE1, SOAT1, TGS1, ATXN7L3, C2CD2, EMX2, NCOA4, USP4, DNMT1, CTU1, VPS53, TFPT, NPIPB2, NEUROG3, SH2D4B, KCNC1, BEX3, BOP1, TFDP1, NKX2-5, HDGFL3, SLC26A8, GREM1, GARIN5A, HEXIM1, PHF23, CWC27, MIER1, UQCC4, BNIP2, ARHGEF10L, B4GALNT4, CFAP184, TWF1, GAGE12J, PTEN, SNCB, CCNE2, SUMO3, TRIM32, DHX57, BRD9, NAA16, SRSF7, EXOC8, ATP6V1G1, PAXX, IGFBPL1, TIRAP, ARID3A, PARVA, APBA2, C9orf78, RIOK1, PKNOX2, ABCF2, RPL27A, SNRK, RNF13, KCNJ6, VASH2, APP, TNNT1, SLC24A1, NRF1, CCDC77, DGKD, WDR7, SEL1L, AREG, BLOC1S3, TIPIN, SPG7, PDGFB, VSTM1, LEO1, DLX6, LGALS9C, FAM204A, GSPT1, RALYL, KIAA1586, IGF2R, IGFBP1, CALR, TOP3B, NFATC2IP, ADAMTS9, CCDC97, ZFYVE27, NLRP7, GHRL, YY1, MEAF6, CLSTN3, POLR1G, KPNA4, GDNF, KRI1, NUPR1, PHIP, WDR46, PRKG1, UPF2, UBA2, HHEX, NUPR2, CHD5, ZDHHC15, ADCYAP1, MRPS15, MDN1, GAS1, RB1, PNMA8B, NET1, EIF4EBP3, TEP1, MACROH2A2, ACAP3, PRPF18, MANBAL, AP3B1, FGFR1, DDHD2, CD244, STC1, GZF1, ZC3H15, TMED8, KRT12, RSPH6A, PIK3R5, SP9, KIF4B, TYW1, UBE2U, SUDS3, USP11, PUM3, DNAJC21, PGBD4, STX1B, PRKD1, DDIT3, MTMR11, HTATSF1, BMP5, TBC1D32, SLC7A8, HNRNPU, TOP2A

Column: NIHMS1061152-supplement-Supplementary_Data_1.xlsx-group3_cluster-protein_name
Caption: >15%; Group 3, those with scores ≤15% and >30%; and Group 4, the remainder (**Supplemental Data 1**)
Genes (1569): MTA1, CLEC11A, UNG, ATG2B, PIMREG, PPP1R9B, DRC1, H2AZ1, FAM81B, SCYL3, LRFN1, IER5L, TMEM115, FAT4, ZBTB41, MRPS18B, BAHD1, IRF1, FOXJ1, LTV1, P2RX5, CAAP1, CRX, CFAP36, SPACA9, DCAF4, TMEM132E, CABP4, SDC2, DPY19L4, CARD9, GNAS, GP6, SOCS5, EIF3D, CDC37L1, PLCB3, RYR3, PABPN1L, PSMD8, SH3BP5, BLM, UNC13C, FNIP1, ITPR2, PLSCR5, ZNF335, LDB1, SMC6, HEY1, OTOP3, H1-7, SYCE1L, BLNK, ATG14, SYNJ2, PLEKHH3, YIPF7, ADAMTSL2, RGL3, PAK3, CACNB1, FAM107A, PRICKLE1, ACAP1, H3C13, SLC4A1AP, UBTD1, RAB40C, RBM26, EIF3G, PRR5, DENND1B, GAPT, GRIN2B, KREMEN2, GDF10, ACIN1, USP9X, ITIH3, TBC1D1, NSA2, PTF1A, NAP1L3, USP33, BLOC1S4, H3-4, CCDC9, GRXCR2, PRPF40B, HECTD4, SRRM2, KCTD10, SCMH1, BAD, SP140, SMARCA5, HLA-G, GCSAML, ZEB1, BEND3, TBL1XR1, ZCCHC7, ATP13A1, DYNC1I1, HPS1, UNC5C, SCAND3, PLEKHA3, DNAAF11, HASPIN, TBC1D20, SGK1, SACK1F, GPR162, MRPS26, SELENOH, ARHGAP35, KANSL2, CCDC102A, CCDC50, KDM4C, CD22, TRPV1, ANKRD65, FOXD4, SNAPC1, KIF21A, NTHL1, NACC1, RPLP2, ARX, ZNF875, UTP14A, OCEL1, CAVIN1, SCN4A, NOTCH4, PSD2, NOB1, XRCC1, CCDC34, INPP4B, SHCBP1L, SIGLEC9, VSIG1, DUS2, NECAB1, MAP4K1, TMOD1, ZCCHC12, BARD1, CCDC160, SPIN3, BCL7C, INF2, SURF6, ZNF274, U2AF2, UBR5, DIS3L2, RCC2, SSX5, RPS2, SLC9B2, MEOX1, RNF10, DGKK, JMY, MUTYH, EDEM3, XG, SETD1A, FCMR, SCARF1, CCDC134, SENP6, KIF3B, RPL8, PSMD1, USP1, TRIM16, THAP3, PLA2G4B, B3GNT6, JPH4, KLF3, NHLH1, OSCP1, SLC4A1, ZC3H18, CDC42EP4, LCORL, RMDN3, PPDPF, NPHP3, MAN1C1, MGRN1, SLC30A1, L3MBTL1, AP5B1, ALKBH1, DMTF1, OLR1, ANKRD33B, MAP3K14, DLG4, SHD, DSPP, CCDC8, DAPL1, SPIB, TMA7, INTS6, OCLN, EDRF1, FAM120AOS, TDP2, SSX2, ANGPTL3, CLK1, RIOK2, HYOU1, TRMT9B, ADRB1, SLC9A7, OSBPL1A, PXK, MAGED2, PDGFRB, VRK3, HDGFL2, RIN2, NECTIN2, ANKRD66, SPIRE1, SH3GL1, FAM194C, ZNF692, LLGL2, ZNF358, AKAP11, FXR1, ABCC5, RSPH3, USP20, PPP1R9A, MYH14, SLC4A2, RSRP1, UBL4B, TDRP, CUEDC1, WDR76, EBAG9, RIPOR2, UMAD1, TMEM74, ZNF429, TFIP11, THBS2, CFAP210, SSTR3, BMP1, RBIS, CNGA1, CAPN11, RAD17, GAS2, RP1, ITPKA, CERT1, STRN3, GON4L, PDXDC1, ATXN3, CDC5L, SEMA3A, RUNDC1, ZDBF2, XAGE3, ODAPH, VILL, ARC, RBMX2, FHIP1A, NPRL3, TERF2, ZNF641, RHBDL1, DHX38, CRACR2A, SYF2, DZIP3, TP53I13, FATE1, GRAMD1C, PODXL2, SPPL2C, CAPS2, CBLC, ZNF654, MORC3, TPPP, ZSCAN1, PRKCZ, TIE1, ZNF713, CCDC137, RNF19B, ANK1, ADCY7, SPTY2D1, RTF2, KHDRBS2, RNF220, NIBAN1, TRIM37, NSL1, ABCC12, POLR2C, BMX, TRA2A, CLPX, STMND1, NPW, NPAS3, METTL25, IL20RA, MTF2, RABL6, HEATR6, CDS1, SYNCRIP, EVC, ZNF581, GUCY1A2, RAB11FIP4, LSM11, FBXO11, CIRSR, EME1, FAM219B, PUS3, ZNF200, STK25, GNL3L, KIFC2, SZRD1, ZBTB1, GPC2, TRIB3, WDR97, H3-3B, ZNF423, USP40, CTCFL, ZNF75D, TPD52, NEK10, NAALADL2, PIWIL4, GPN1, PRR20A, IRX2, GTF2E1, TCEAL6, PAPPA2, SIGLEC12, RNF113A, PAGR1, FIBCD1, RAX2, CLEC16A, ANGEL1, TRPC7, VAMP2, TRPC5, SUB1, INO80B, CDC42SE1, ABHD15, TDP1, IL12RB1, CENPH, COIL, KCNU1, MAP9, SCG5, PSMA1, ELL3, CHD1L, FEZ2, DRC4, RPL29, F10, CDC26, ENTREP1, ACTR5, PRR15L, CYS1, MEX3C, WRNIP1, RPS6KA3, FOXE1, CNGB1, POTEG, NRDE2, ZNF777, NKX1-1, ADCY5, WWC1, ZNF511, MOCOS, MAFG, GTF2I, FEN1, DNMT3B, H3-5, APBB1, CPLX4, MYO1F, ZNF711, PGF, AMER1, MLN, LARP1B, SPIDR, ZNF747, SERF2, CFAP92, NLRC5, CPOX, TRIM25, SMCHD1, KLC4, HNRNPR, SAMD9L, SECISBP2L, AEN, KCNK4, CFAP100, MYH10, FAM9C, H2AZ2, DACT3, PDCL, PDE8B, EGR4, ARGLU1, LPIN3, EIF4E2, TRIML1, PRKCA, NOP9, SCHIP1, NDRG3, HERC1, PCNP, TSGA10IP, NMT1, PCYT1A, FAM217B, LUC7L3, PTBP1, RNPEPL1, TMC4, JPT1, HOATZ, TSR3, RPL4, RNF168, SPATA45, ELK3, TCERG1L, KATNAL2, NSFL1C, BAG1, RD3L, PCMTD2, BLOC1S6, FAM53A, FGF23, STRIP1, UBAC1, GIMAP6, PLCH2, NFKBIL1, IFT43, ZFC3H1, PRRX2, RPL19, DEMA1, SNX17, MYH3, PTCD1, SMN1, GSX1, MRPS12, ZNF800, KXD1, USP34, HHIPL1, PI4KB, FYTTD1, OTUD3, C3orf22, USP16, SIRT1, CCDC54, MYH13, CLIC6, MICB, TXNDC15, CRACR2B, MXRA7, JADE2, LAG3, TIGD2, NUSAP1, RASEF, DDX11, ATAD5, NDC1, SOWAHA, CDHR3, CHTF18, MYH6, AP1B1, SLC22A31, BUD13, C10orf95, PEX14, UBE2E3, YJU2, PNPLA7, TGM1, PHACTR2, FBXO43, SPTB, DSC1, PTGER4, MRPL23, CSTPP1, DENND4A, ZNF830, ZBTB9, ZNF133, NBPF10, SLC9A3, ALYREF, KCTD13, MMP21, BECN1, PARD6A, DHX30, XAGE2, UNC79, RALBP1, SAP30BP, BRD1, AHCYL1, ZSCAN20, IER5, GDF9, BCAN, SNX29, EHBP1, PPEF2, METTL14, NKX2-8, USH1G, PTCHD3, USP49, ZCCHC3, POTEC, CMTR1, FAM32A, SRL, MAP3K9, C3orf18, KAT7, ZNF844, ABCC10, TG, ZNF366, RPS6KA5, BNIPL, ZNF710, GGT7, FCRL3, PPARGC1B, PLXDC2, DGKI, DCD, FBXO31, KCNH8, VGF, SKIC2, BIRC2, ARHGEF9, LRRC8D, FOS, TRIP4, PITX3, GSC, RAB21, TCEANC, ERCC5, ZNF821, CCNYL1, BAZ2A, ARHGEF1, TULP2, FRG2B, TCEAL3, GAST, MYH4, MAFK, FYRD1, FAM219A, ARK2N, WBP4, SPNS3, TAOK2, DRAXIN, TMEM278, SCN5A, SAMD12, KMT5B, MRPL2, CARMIL3, BSCL2, AHNAK, SPATA16, CTDP1, SLC12A1, BNIP5, PHF13, DCTN2, CPN1, SLC39A6, RSPRY1, ANKRD13C, FBXO38, MYSM1, CAMK2N2, TPRN, ERMN, MTRF1L, EPB41L4A, GABRR1, FCF1, RCOR3, NRP1, GPALPP1, RCOR1, HDIP1, PTPRCAP, PKIA, MAGEA10, ZBBX, HELLS, SHFL, ZNF165, EGFL6, DHX8, FLYWCH2, PIK3R1, CCNB2, SST, SAMSN1, ZBED2, GJC1, DPPA2, ADAMTS18, NKTR, DNAJC17, FNBP4, KCNMA1, ZBTB8B, PYM1, CDYL, INO80D, PKIG, ARL6IP4, CHMP7, ZBED8L, NR1I2, TMOD4, NFAM1, OTUD6B, FNDC9, FGF17, CWC15, SLU7, PPP1R3F, MCL1, KCNJ8, RAB11FIP3, KDM1A, TACC1, TRIM2, PBRM1, GOLGA6L2, TTBK1, CDK17, NBPF4, BTNL9, LONRF2, NID1, ZNF280C, PACS2, TBL2, PNKD, DOC2B, ASH1L, CYLC1, PLA2G4C, EHMT1, RSBN1, ZNF365, C8orf34, ARMC9, TBC1D23, ERICH4, TEX19, DDX23, ZNF808, ARHGEF10, CCSAP, TTC31, CDCA5, YIPF1, ZSCAN12, ARHGAP36, FAM169A, RSPO3, MYH7B, APEX1, CA9, SCAF1, LIN37, SAXO2, ZFAND4, LBR, INSRR, SLC45A4, TMEM214, KPNA2, DZIP1, NOL12, OS9, PURG, ANOS1, PRDM7, PKD2, RPS6KB2, SNAP47, POTEH, RPL6, BMP2, RPS6KA1, LZIC, MLPH, KIF21B, MEP1A, NEXN, S1PR3, TYW1B, STARD8, LRRC74A, MERTK, KDM2B, CRCP, CSRNP1, FKBP5, INCA1, BANK1, DDX28, KDM5A, SH3TC2, CETN1, PRAM1, INPP4A, CBX7, AFTPH, ZNF785, TNFRSF10B, CENPT, SGK3, HNRNPLL, TESPA1, NRP2, CMAS, B3GAT2, ZNF197, RFC1, MCMBP, ZBTB10, SFRP4, SSX4, MTDH, ZMAT1, VCF1, BARX1, RPL17, SSH3, KCNK5, CD99L2, FRRS1L, TAF8, C12orf71, DNAJC14, ZNF691, DGKH, LSP1, POLR3E, CDK18, CREBZF, ZBTB4, ZCCHC8, TIMM50, NRBP1, TRAPPC9, PHRF1, RASSF2, BORCS5, CCNL2, DMXL2, CC2D1B, MICAL1, BRF1, PARPBP, DUSP9, TELO2, MCF2L, TTC1, GPRASP1, KMT2B, AHCTF1, ALDH1A3, SERTAD1, PFAS, CXXC1, MTMR1, RPL36AL, HUWE1, SPARCL1, DKKL1, WWOX, COQ9, YY2, RPL14, ZFAT, WDR37, SPMIP7, PIAS1, PLEKHG5, RRM2, CETN2, GCM2, CPLX2, ARPP19, CHGA, DCLRE1A, CCDC28A, PITX2, DAPK3, SPAG7, TIAM1, CDH22, FBXW10, CCDC43, CSPG5, TRIM55, LIN28A, PAGE4, REC8, NOP53, NOP14, TTLL10, CHCHD3, RCC1, MYH8, GRAMD1B, ESPL1, SMIM17, FGF2, ZNF660, ZSCAN29, PPIG, RAD9A, GFI1B, MLX, FSTL1, IRX3, AKAP5, DCAF5, KHDRBS3, FLII, HNRNPK, KIAA1143, ZUP1, FSAF1, SEMA3B, CAVIN4, SAMD15, CDH5, SF3B2, INTS5, TCP11L1, NEUROG1, ZNF212, BTG3, RBM25, TADA3, DBX1, PRR20C, KDR, SNAI1, LRATD1, CCL28, ADAM22, SART1, PTTG2, DRGX, MYH2, MAMDC4, GBX1, HLA-A, SMAD7, SLC25A23, H3C12, WARS1, DYNC1I2, UBXN11, FAM163B, SH2D3A, PMS1, DGCR8, MARCKSL1, ZBTB7A, XYLT2, HLTF, MPG, MYH7, BBX, TENT2, PACSIN2, AVEN, HECTD1, ANKRD2, VPS35L, PCM1, CD99, NENF, PPIL4, STK39, ATP2B1, IP6K1, KDM7A, CCDC180, YBX3, GADD45GIP1, C2CD5, TERF1, TRIT1, PKNOX1, INSR, CPLX1, PPFIBP1, WBP11, NFYA, UBXN2B, SSMEM1, RNPS1, RPS6KB1, EZH1, PITPNM2, RRP15, NBR1, ZNF425, L3MBTL3, PRDM12, AKT1, FOXO6, PPIP5K2, PELI3, MED19, C1QTNF8, KCNJ2, ZBTB45, RRP36, TCEAL5, MCTP2, LMX1B, DCX, DNAI2, TTC36, FAM50A, TMEM63C, ZCCHC9, PUS1, ALKBH2, ARHGEF4, CT47A4, TOPORS, KDF1, TMEM132D, ABLIM3, C11orf96, USP51, LRTM2, APBA1, COG5, KLHL22, PPP1R21, IQGAP2, HMGXB4, CDRT4, FAM221A, RCAN2, LARP6, LPO, UNC119B, INSYN1, ZNF638, MBD1, BCKDHA, PTPN20, GPC6, DNAJB2, NMNAT1, CEP43, PPM1F, SRSF12, CDH1, ADAMTS5, TPX2, TNP2, TRPV4, GIT1, PHTF2, LTB4R, PHAX, AURKAIP1, SYT14, ITGAL, PCSK6, PHF2, RIMS3, TMEM221, SRRD, SYDE1, NME8, C6orf52, MYCN, CFAP251, MX2, FGFBP3, VPS51, STRN4, MTMR7, STK24, C3orf80, PSME3IP1, PSIP1, FRMD4B, KIAA0930, POLG2, IL1RAPL1, TCOF1, PRR20B, GPRASP3, ZMYND15, BAP1, HNRNPDL, SYAP1, PDE4D, ZDHHC1, STK11, APLF, POP1, IKBIP, RSL1D1, FGD6, ANTXR2, HAPSTR1, NRCAM, UHRF2, CT47B1, DZIP1L, LRATD2, FBH1, ADD3, FAM170A, SRSF10, CHM, CDK11A, CARD10, MESD, PCMTD1, NSMCE4A, SRRM4, RNF216, MYO18A, PEG3, RABGAP1, CYREN, RAD54L2, MXD3, ADRA2C, SOX21, FOXD2, SYTL5, ENSA, MAPKAPK3, SBNO1, RP1L1, RFXANK, EFCAB13, KLC1, CGAS, UNC80, MICAL3, CWC22, CREBL2, DNAH12, PAIP2B, IRX6, METTL24, CDK11B, CSRNP2, ANKS4B, EMG1, HIF3A, RNF157, FOXL2NB, FXR2, REM2, XBP1, NUP93, ARPC5, PPIL2, SCN1A, HIPK4, CLCN6, OVOL2, ATG16L1, DCDC1, SBNO2, TIGD4, ANKRD30BL, PRR23D1, NUP155, SMARCE1, TBC1D22B, PGBD5, ZMYM4, MAP3K2, MATN2, VTN, ZNF326, BHLHE23, RNF39, C19orf25, SLC6A11, AHSA1, SULT2B1, BEND2, KLHL11, NFKBIB, ZNF787, HTT, TRO, DNAJA2, CYTIP, USO1, NANOGNB, MAGEB1, SNX2, FAM161A, CCT8L2, POLD4, PRDM11, FGF12, SGSM2, CFAP57, SRPK3, TOR1AIP1, PPP4R1, CCDC179, ZRANB1, DNAH2, TULP3, TRA2B, C1orf52, FGF3, WDR93, TMEM51, PPP1R1A, PPWD1, GEMIN5, DNAI4, P3R3URF, COPS7B, FNDC8, TTLL7, LMNA, DNHD1, EFCC1, ZMYM5, KIAA1958, PDE3A, U2SURP, HMGN1, MAGEA11, TBC1D31, PAPPA, ZNF652, RYR2, EDARADD, ARMCX1, R3HDM4, AMFR, C1orf35, SVBP, ZNF354B, ZNF483, EFCAB14, ARHGEF26, RBM23, COX5B, NDUFAF1, ARAP1, RHBDL3, ARMC5, FER1L6, CFAP221, ZNF653, RPLP1, FRG2C, HAX1, VAC14, PTPN3, PPP1R15B, CPSF1, KIF2C, ASPRV1, DOCK10, RNF208, MEIS3, RAB40B, FRAT2, GEMIN8, EEF2K, PPP4R2, TUB, UVSSA, PXDC1, LMOD3, SPAG1, ZSCAN23, NBPF8, ORC2, KATNBL1, BRAT1, CHAF1A, SUMF2, RNF115, C8orf33, NBPF1, SLC52A2, PPP6R1, TSPYL5, PARP2, PSKH1, SNRNP48, RASSF4, PTPN5, NBPF11, SFSWAP, ROR2, IFNLR1, RETREG1, COMP, BCL11A, UBXN10, NHERF4, RPL7A, ZNF391, ARMC1, USP35, TASOR, TBC1D9B, ARHGAP19, PDCD2L, SLFNL1, CDKN2A, SRSF1, RPUSD3, FLT4, BTF3, ZNF584, FAF1, STX4, DNAJC9, CDCA2, CAMK2A, ATP6V1G3, PRRG1, NKX3-1, MORF4L1, ARL14EP, IGF2BP3, ZC3H4, SLC9A6, ITGB3BP, BEX4, CHMP1B, ADIPOR1, FRMD6, SINHCAF, MYH9, USP10, LBX1, RPGRIP1L, H1-8, DNAJC8, PHTF1, ZFAND3, SIGLEC15, CBX5, GMNC, MPHOSPH8, USP30, LRRC73, NTRK2, FLYWCH1, SPI1, MYO6, LCP2, OSBPL3, APOA5, BRD3, LRRC59, MDM2, TRMT1L, SELENOS, GDF15, AGBL2, ALPP, PLEKHH2, PPP1R17, LEMD3, STRN, TCEAL8, CCDC71, CHTOP, FAM13B, RNF2, NOL8, RING1, FRAS1, PRDM2, DNAI1, SH2D4A, TUBGCP5, H1-10, TMEM200B, FAM131A, PRR20D, ESCO2, ZGPAT, PLPPR2, WASHC3, CALR3, ZBTB14, BEND6, TNR, ELF3, LYST, TXNDC16, RNF26, SEMA4G, CARD11, GPATCH1, INO80E, ZNRF4, C17orf75, PRH2, CEACAM20, UBASH3B, RNMT, PLCB1, RCOR2, PRR20E, PIP5K1C, UBR1, RPL5, CENPC, ZNF697, SIT1, ZNF530, SCN3A, MCM10, HTR3C, SUGP2, ORC1, UBE2O, RUFY2, BCLAF1, EPHA10, ZRSR2, RALY, POLN, AK5, ARID4A, ELP5, MAGEB2, PTPN2, PLCE1, NCF1, LHX8, ARMH4, POU2AF1, DHRS13, RSPO1, SMC5, GJD4, FOXE3, SRPRA, MORN1, PPP1R14B, SLC52A1, CTPS1, PLPPR3, TRIR, GPATCH8, CABLES1, GPR84, GRXCR1, ITGB1, USP48, SCNM1, GASK1B, ERCC6L, MYH11, CENPI, SPIRE2, HDAC3, SEMA3C, NAP1L4, DUXA, LMOD2, PRRX1, PHACTR4, TRMT10B, RETREG3, GOLIM4, PHF20, PLD2, OSBPL8, CRY1, SIRPD, NBPF3, CAVIN2, LRRC43, KCTD17, NPFF, INKA1, RPL36A, TMEM40, ARMCX3, FREM3, TBC1D22A, SCN9A, ZNF101, BMP7, SOWAHC, ZNF202, GRSF1, ISLR2, PATZ1, RASGRP4, AFG2A, SPATS1, PPP1R16A, SP140L, MRM3, FAM171B, DHX16, RHBDF2, NRK, TRMT1, LAT, FGD5, SP110, OXSR1, RASSF8, IQCB1, TTC12, BAZ2B, WHR1, CHD8, UNC119, ANAPC1, MTREX, SMOX, C5orf63, WAPL, RNF151, POLD3, THBS1, SBF1, PLCL1, TRPC6, ATP4A, DNAJB4, MYO10, SNX8, CLCN7, PTPRK, GTF3C4, SMARCA1, CAPN7, EXOC3L2, HDAC2, CBY1, PRKD3, RTN4RL1, MAP4K3, SUOX, NBPF6, RRS1, HAUS5, RMP64, CDC16, TBC1D12, CHMP6, RPGR, MYH1, HCLS1, PRR23D2, MXD4, HES6, KIN, PRCC, BLTP2, AGGF1, RAB5A, C5orf22, ZNF81, SNX16, NUAK2, AP1AR, FBXW8, CXorf65, KMT5A, PI4K2B, MYC, ADAMTS4, CENPQ, DNTTIP2, VWA2, IQUB, SLC16A2, ASTN1
